Paper: PMC10248412
Source: Rummagene, which extracts columns of genes from supplementary tables. Genes are given as human symbols even where the study used another organism, and not in the table's order.

Column: fendo-14-1195704.pdf-1-Gene
Genes (9): GAPDH, ADAMTS12, DKK1, TBP, FADS1, VEGFA, IPO8, FADS2, SCD
